Gene lists read by software from the paper's tables and supplementary files (Rummagene). Names were converted to human gene symbols, whatever the organism studied; row order is not kept.

Genes (7): COL4A5, FN1, ITGA1, ITGA3, ITGA6, ITGB8, PXN
Column: CAS-108-1681.nxml--Gene_symbol
Caption: (Tables 2 and 3). Among these, we focused on the “focal adhesion pathway” because miR‐199‐**5**  Focal adhesion pathway regulated by miR‐199‐3pFN1COL4A5ITGA1ITGA6PXNITGB8ITGA3

Paper: PMC5543473
